Source: Rummagene, which extracts columns of genes from supplementary tables. Genes are given as human symbols even where the study used another organism, and not in the table's order.

Genes (33): IFNGR1, TNC, TMSB4X, SLC40A1, ULBP3, DKK1, APOH, NR6A1, JAG1, SLPI, KLRC2, DEFB1, TGFB1, SAA1, PDGFD, SEMA3C, STC1, NTS, CTSE, MBL2, KLRC3, IL17RB, LGR5, TNFRSF10A, TGFB2, PLTP, SAA2, GBP2, F2RL1, CXCL5, ANGPTL3, C3, OLR1
Column: fphar-13-952482.nxml--ID
Caption: database. The included 23 upregulated and 11 downregulated genes were further identified as DEIRGs (**Table 1**)  DEIRGs in sorafenib-resistant HCC cellsOLR1CXCL5SLPITMSB4XP8C3TNCTMSB4XSTC1DEFB1PLTPKLRC3SEMA3CSAA2TGFB2KLRC2IFNGR1PDGFDSAA1F2RL1TGFB1TNFRSF10AGBP2ULBP3DKK1JAG1MBL2SLC40A1APOHLGR5IL17RBNR6A1CTSENTSANGPTL3

Paper: PMC9441713
